Paper: PMC7418665
Gene lists read by software from the paper's tables and supplementary files (Rummagene). Names were converted to human gene symbols, whatever the organism studied; row order is not kept.

Column: vetreco-2019-000366.nxml--Cytokine
Caption: Cytokine concentrations in the lyophilised platelet units as measured by the bead-based immunocapture assay/LuminexCCL2CXCL8*GM-CSFIL-7IL-10IL-15IL-18KC-Like
Genes (5): CCL2 IL15 IL18 IL10 IL7
